Paper: PMC8593620 (part 2 of 2)
Gene lists read by software from the paper's tables and supplementary files (Rummagene). Names were converted to human gene symbols, whatever the organism studied; row order is not kept.

Column: mmc1.xlsx-Sup_T2-C13-Supplementary_Table_2_Gene_cluster_identification_for_Figure_1_continued
Caption: Supplementary Material
Genes (99): ACAP1, ACTB, ANKRD12, ARHGDIB, ARL4C, ARPC1B, B2M, BATF, BIRC3, BTG1, CARD16, CD2, CD247, CD27, CD37, CD3D, CD3E, CD3G, CD48, CD52, CD53, CD7, CORO1A, CREM, CTLA4, CTSC, CXCR4, CXCR6, CYBA, CYTIP, DDIT4, DDX5, DOK2, DUSP2, DUSP4, EIF1, EMP3, ETS1, EVL, FOXP3, FXYD5, FYB1, FYN, GMFG, GPR183, HCST, HLA-A, HLA-B, HLA-C, HLA-E, ICAM3, ICOS, IL2RA, IL2RG, IL32, JUNB, KLRB1, LAPTM5, LAT, LCK, LSP1, LTB, MYL12A, PBXIP1, PFN1, PHLDA1, PRDM1, PTPN7, PTPRC, PTPRCAP, RAC2, RAP1A, RASGRP1, RGCC, RGS1, RHOH, RNF213, RORA, RPL10, S100A4, SAMSN1, SEPTIN6, SH3BGRL3, SIT1, SKAP1, SPOCK2, SRGN, STK17B, STK4, TIGIT, TMSB4X, TNFAIP3, TNFRSF18, TNFRSF1B, TNFRSF4, TSC22D3, UBC, UCP2, VIM

Column: mmc1.xlsx-Sup_T2-C13-Unnamed_8
Caption: Supplementary Material
Genes (97): ANKRD44, ANXA6, APBB1IP, ARHGAP30, ARID5B, ARL6IP5, BCL2, BIN1, BIN2, CCDC107, CCND2, CCR6, CD28, CD4, CD69, CD79B, CDC42SE2, CELF2, CKLF, COMMD7, CORO1B, COTL1, CST7, CYFIP2, DDX24, DOCK8, EEF1A1, ENTPD1, FAM107B, FMNL1, FNBP1, FTH1, G3BP2, GATA3, GBP2, GBP5, GLCCI1, GLRX, GNAI2, GNG2, GPSM3, GYPC, HCLS1, IDS, IFITM2, IKZF1, IL10RA, IL1R1, IL2RB, IL7R, ISG15, ISG20, ITGB2, ITM2A, JAK1, JUND, LAIR2, LCP1, LCP2, LGALS1, LIMD2, MAF, MBNL1, MSN, MYO1G, NFKBIA, PDE4B, PIK3IP1, PNRC1, POU2F2, PPP1R18, PTPN22, RGS10, RNF19A, RPL28, RPL30, RPS27, RUNX3, SARAF, SEPTIN1, SH2D2A, SH3KBP1, SIRPG, SLA, SLAMF1, SLC2A3, SMAP2, TBC1D10C, TENT5C, TMSB10, TNFRSF9, TNFSF12, TRAF3IP3, TSPYL2, TUBA1A, ZBTB38, ZNF331

Column: mmc1.xlsx-Sup_T3-C0-Supplementary_Table_3_Gene_cluster_identification_for_Figure_2
Caption: Supplementary Material
Genes (100): ADH7, AHNAK2, ALDH3B2, ANXA1, ANXA2, AQP3, BARX2, CALML3, CAPNS2, CD9, CERS3, CLCA2, CRABP2, CSTA, CSTB, CTNNBIP1, DAPL1, DEFB1, DMKN, DSC2, DSC3, DSG3, DSP, EMP1, EMP2, FABP5, FAM162A, FGFBP1, GBP6, GJB2, GJB5, GJB6, GLTP, GPR15LG, GSTA4, HES2, HSPB1, JUP, KLK10, KLK11, KLK8, KRT13, KRT16, KRT4, KRT5, KRT6A, KRT6B, KRT6C, LAD1, LGALS7, LGALS7B, LY6D, LYPD3, MGST1, MPZL2, NAA20, NECTIN1, NECTIN4, NMU, NOTCH3, PERP, PGD, PITX1, PKP1, PKP3, PPL, PPP1R14B, PRRG4, RAB25, RAB38, RBP1, RHCG, RHOD, RHOV, S100A10, S100A11, S100A14, S100A16, S100A2, S100A8, S100A9, SBSN, SCEL, SERPINB13, SERPINB3, SERPINB4, SERPINB5, SFN, SPINK5, SPRR1B, SULT2B1, TACSTD2, TENT5B, TMEM40, TPD52L1, TRIM29, TXN, YBX3, ZNF185, ZNF750

Column: mmc1.xlsx-Sup_T3-C0-Unnamed_8
Caption: Supplementary Material
Genes (99): A2ML1, ASPG, BAIAP2, CA12, CAPN1, CDA, CERS4, CES2, CITED4, CLDN4, CLIC3, CLTB, COXFA4L2, CPNE3, CYSRT1, DBI, DENND2C, DNAJB1, DUOX1, DUOXA1, EBPL, EHF, ENO1, EPHX3, EREG, EVPL, FGFR3, FRMD6, GIPC1, GJB3, GM2A, GNA15, GRHL1, GRHL3, GSTP1, HRAS, HSPA4L, IL1RN, IL20RB, IVL, KCNK7, KCTD1, KLC3, KLF5, LDHA, MAB21L4, MAFB, MAL2, MALL, MBD2, MPP7, MTPN, MTSS1, NHERF1, NRARP, NSG1, OTOP3, PDLIM4, PGAM1, PGM2, PHLDA2, PHLDA3, PKM, PLIN3, PLK2, PLS3, PPP1R13L, PRDX1, PTGR1, PYGL, RAB10, RAET1E, RAET1G, RARG, RGS12, RND3, RRAD, SDC1, SERPINB2, SLPI, SOWAHC, SOX15, SPRR2A, SUSD4, SYNGR1, TALDO1, TECR, TGM1, TM4SF1, TMEM79, TMPRSS11D, TOLLIP, TPI1, TRIM16, TUBA1C, TUBB2A, TUBB6, VSNL1, ZNF385A

Column: mmc1.xlsx-Sup_T3-C1-Supplementary_Table_3_Gene_cluster_identification_for_Figure_2_continued
Caption: Supplementary Material
Genes (100): AGR2, AKR1B10, AKR1C1, AKR7A3, ALDH1A1, ALDH2, ALDH3A1, ANXA10, ATP1B1, B3GNT7, BACE2, BCAS1, BLVRB, C19orf33, CA2, CAPN8, CDC42EP5, CHP1, CLDN18, COXFA4L3, CST3, CTSE, CXCL17, CYP2S1, CYSTM1, ELF3, ELOB, ETNK1, FAM3B, FAM3D, FCGBP, FOXQ1, FXYD3, GALE, GATA6, GFPT1, GKN1, GKN2, GMDS, GOLM1, GPX2, GSTA1, H2AJ, IFI27, KDELR2, KRT18, KRT8, LCN2, LGALS3BP, LGALS9, LYZ, MLPH, MT1E, MT1F, MT1G, MT1M, MUC1, MUC5AC, MUCL3, NQO1, PAQR8, PDE4C, PGC, PIGR, PKIB, PLAC8, PPDPF, PRDX5, PSCA, QSOX1, RAB27A, RBM47, REP15, RFLNA, RNASE1, S100P, SAT1, SERF2, SH3BGRL2, SLC44A4, SLC5A5, SMIM14, SMIM22, SPINK1, SPTSSB, STARD10, TCEAL9, TESC, TFF1, TFF2, TM9SF3, TMBIM6, TMSB4X, TRNP1, TSPAN1, TSPAN13, TSPAN8, TST, VSIG1, VSIG2

Column: mmc1.xlsx-Sup_T3-C1-Unnamed_8
Caption: Supplementary Material
Genes (96): ABCC3, ABHD2, ABLIM1, ADAM28, AGR3, AKR1C3, ANG, ANXA3, ARPC1A, ATP2A3, ATP5ME, ATP8B1, B3GNT3, B4GALNT3, BEX3, BPIFB1, C1orf116, CA9, CAPN5, CAPN9, CD59, CD63, CDC42EP1, CHMP4B, COX17, CREB3L1, CTNND1, CTTN, CXADR, CYB5A, EDEM3, EFHD2, ERBB3, ERLN, FA2H, FOXA2, FOXA3, FUT2, GFUS, GLUL, GPRC5C, GSN, GSTP1, H1-0, HMGCS2, HPGD, KRT19, LASP1, LGALS4, LGALS9B, LGALS9C, LGMN, LIPH, LPCAT4, LSR, LYPD6B, MAL2, MARCKSL1, MSMB, MT2A, MYRF, NDUFA3, NHERF2, NPDC1, P4HB, PLA2G10, PLXNB2, PRR13, PRSS8, RAB11A, RAB5B, RNASET2, SCGB2A1, SCNN1A, SCP2, SDCBP, SDCBP2, SLC12A2, SLC26A9, SLC39A14, SLC9A1, SOSTDC1, SOX21, SPINT2, SULT1C2, SYTL2, TAGLN2, TMEM238L, TMEM54, TMT1A, TPM1, TSPAN15, UQCR10, UQCRQ, VILL, YWHAH

Column: mmc1.xlsx-Sup_T3-C2-Supplementary_Table_3_Gene_cluster_identification_for_Figure_2_continued
Caption: Supplementary Material
Genes (97): AHCY, ALDH7A1, ANP32B, AOPEP, APEX1, ATP1B3, C1QBP, CBR1, CLNS1A, DAPL1, DEK, DSC3, EEF1B2, EIF4A1, FBL, GAPDH, GPNMB, H2AZ1, HINT1, HMGA1, HMGB1, HMGN2, HNRNPA1, HSP90AB1, HSPD1, IMPA2, IMPDH2, KRT14, KRT15, KRT5, LDHB, MRPL11, MZT2A, NAP1L1, NPM1, NUCKS1, NUCLEOLIN, PCLAF, PDLIM1, PHB2, PHGDH, PLP2, PPIA, PPP1R14B, PRXL2A, PTMA, PTMS, PTTG1, RACK1, RAN, RPL10A, RPL14, RPL15, RPL22, RPL23, RPL26, RPL29, RPL3, RPL30, RPL32, RPL4, RPL5, RPL6, RPL7A, RPL8, RPLP0, RPLP1, RPS12, RPS18, RPS19, RPS2, RPS23, RPS24, RPS3, RPS3A, RPS4X, RPS5, RPS7, RPS8, RPS9, RPSA, RRM1, RSL1D1, S100A2, SERBP1, SET, SFN, SLC25A3, SLC3A2, SLC7A1, SNRPF, STMN1, TKT, TOMM20, TUBB, YBX1, YBX3

Column: mmc1.xlsx-Sup_T3-C2-Unnamed_8
Caption: Supplementary Material
Genes (100): ADH5, ATP1A1, ATP5F1A, BTF3, CCT2, CD9, CENPW, CKS1B, CLCA2, CSRP2, CXCL14, DTYMK, DUT, EBPL, EEF2, EIF1AX, EIF3E, EIF3F, EIF3L, ENO1, FBLN1, FSCN1, FUS, GPC1, HDGF, HMGB2, HNRNPA2B1, HNRNPA3, HNRNPC, HNRNPR, HRAS, HSPE1, ILF2, LMNA, LY6E, MAZ, MDH1, MRPL51, MZT2B, NACA, NASP, NFIC, NUDT1, PAICS, PEBP1, PERP, PITX1, PKM, POLR1D, PRMT1, PRRG4, PSAT1, PSMB5, PTN, RANBP1, RND3, RPL11, RPL12, RPL13, RPL18, RPL19, RPL22L1, RPL23A, RPL24, RPL35, RPL35A, RPL7, RPS10, RPS13, RPS14, RPS15, RPS15A, RPS16, RPS27A, RPS6, SLC25A5, SLC2A1, SMC4, SNRPB, SNRPD2, SOX15, SRSF3, SYNE2, SYPL1, THSD4, TM7SF3, TMEM237, TP53AIP1, TP63, TRIP6, TRMT112, TUBA1B, TUBA1C, TUBB4B, TUFM, TYMS, UBE2S, VDAC2, VSNL1, YWHAQ

Column: mmc1.xlsx-Sup_T3-C3-Supplementary_Table_3_Gene_cluster_identification_for_Figure_2_continued
Caption: Supplementary Material
Genes (100): ABCC3, AGPAT2, AGR2, AGR3, AKR7A3, AMN, ANXA10, ANXA4, AOC1, ASL, C19orf33, CAMK2N1, CCL15, CDC42EP5, CDH17, CDHR5, CDX1, CEACAM5, CEACAM6, CES2, CLDN3, CLDN4, CLDN7, COXFA4L3, CTSE, CTSS, CYBA, CYSTM1, DGAT1, EFHD2, ELF3, EPCAM, ETHE1, FABP1, FABP2, FAM3D, FCGBP, GALNT7, GCNT3, GFUS, GMDS, GOLM1, GPA33, GPRC5A, HEPH, IFI27, KRT18, KRT19, KRT20, KRT7, KRT8, LGALS3, LGALS3BP, LGALS4, LIMA1, LYZ, MALL, MISP, MUC1, MUC13, MUC17, MVP, MYH14, NAPRT, PHGR1, PIGR, POLD4, PRR13, PRR15L, PRSS3, REG4, RHOC, RRBP1, S100A10, S100A6, S100P, SERINC2, SERPINB6, SLC44A4, SLC67A1, SMIM22, ST14, STARD10, SULT1A1, TFF1, TFF3, TM9SF3, TMC5, TMEM45B, TMEM54, TPD52, TPM1, TRIM31, TSPAN1, TSPAN3, TSPAN8, TST, USH1C, VIL1, VSIG2

Column: mmc1.xlsx-Sup_T3-C3-Unnamed_8
Caption: Supplementary Material
Genes (99): ACSS2, AKR1C3, ANPEP, ANXA2, APLP2, ASPH, ASS1, ATP1B1, BCAS1, BLOC1S1, BTNL8, CAPN5, CCDC68, CD151, CD164, CD2AP, CD55, CDH1, CDHR2, CHCHD10, CIB1, CLRN3, CMBL, CORO2A, CREB3L1, DNM2, DSG2, EPS8L3, ERN2, ETFB, EZR, FAM3B, FCGRT, FLNB, FTH1, FUT3, GALE, GALM, GBP3, GDPD3, GNA11, GPT, GSDMB, GSDMD, GSKIP, H2AJ, HLA-A, HNF4A, HOXB7, HPGD, HSD17B11, HSD17B2, INF2, IQGAP2, ITGA6, ITGB4, LLGL2, LMO7, MAPK3, MDK, MEP1A, MGLL, MMP28, MUC2, MUC5AC, MYO15B, MYO1A, MYO7B, NICOL1, P4HB, PDE4C, PLA2G10, PLAC8, PLEC, PLS1, PLXNB2, POF1B, PPP1R16A, PRAP1, PRSS8, RBM47, RIOK3, SDCBP2, SHD, SLC35A3, SLC37A1, SMIM24, SPTBN1, ST6GALNAC1, STAP2, SULT1B1, TJP3, TM4SF5, TMC4, TP53I3, TRIM15, UBB, UQCRC1, VILL

Column: mmc1.xlsx-Sup_T3-C4-Supplementary_Table_3_Gene_cluster_identification_for_Figure_2_continued
Caption: Supplementary Material
Genes (98): ACAP1, ACTB, ALOX5AP, APOBEC3G, ARHGDIB, ARL4C, ARPC1B, B2M, BTG1, CCL5, CD2, CD37, CD3D, CD3E, CD3G, CD48, CD52, CD53, CD69, CD7, CD8A, CD8B, CD96, CD99, CFL1, CKLF, CORO1A, COTL1, CST7, CTSW, CXCR4, CYBA, CYTIP, EEF1A1, EMP3, EVL, FYB1, GIMAP7, GMFG, GPSM3, GZMA, GZMB, GZMM, HCST, HLA-A, HLA-B, HLA-C, ICAM3, ID2, IFITM2, IL2RG, IL32, IL7R, JAML, KLRB1, LAPTM5, LAT, LCK, LCP1, LGALS1, LIMD2, LSP1, LTB, MYL12A, NKG7, PFN1, PRF1, PSMB9, PTPN7, PTPRC, PTPRCAP, RAC2, RPL10, RPL21, RPL23A, RPL28, RPL34, RPLP1, RPS12, RPS15A, RPS19, RPS25, RPS27, RPS27A, RPS29, RPS3, RUNX3, S100A4, SEPTIN1, SH3BGRL3, SIT1, SPOCK2, SRGN, STK17A, STK17B, TBC1D10C, TMSB4X, VIM

Column: mmc1.xlsx-Sup_T3-C4-Unnamed_8
Caption: Supplementary Material
Genes (96): ABI3, ABRACL, AKNA, ANKRD12, ANXA6, APBB1IP, ARHGAP30, ARHGAP45, ARHGAP9, ATP5F1E, BIN1, BIN2, CCL4, CCND3, CD247, CD6, CELF2, CLEC2B, CMTM3, CXCR3, CXCR6, DDX5, DOK2, EEF1D, EIF1, EMB, ETS1, FAU, FMNL1, FNBP1, FYN, GIMAP1, GIMAP4, GLIPR2, GNG2, GPR171, GRAP2, GYPC, GZMH, HCLS1, HLA-E, HOPX, IKZF1, IL2RB, ITGA1, ITGAL, ITGB2, ITGB7, KLRD1, LCP2, LEPROTL1, LPXN, MATK, MSN, MT-ND2, MYO1F, MYO1G, NCF1, OSTF1, PAXX, PIP4K2A, PLAAT4, PPP1R18, PTGER4, PTPN22, RASAL3, RGL4, RGS1, RGS10, RHOH, RORA, RPL13, RPL30, RPL31, RPL32, RPL36A, RPL39, RPL41, RPLP2, RPS16, RPS21, RPS3A, RPS4Y1, RPS7, SARAF, SEPTIN6, SKAP1, SPN, STK4, TRAF3IP3, TSC22D3, WIPF1, XCL1, XCL2, ZFP36L2, ZNF683

Column: mmc1.xlsx-Sup_T3-C5-Supplementary_Table_3_Gene_cluster_identification_for_Figure_2_continued
Caption: Supplementary Material
Genes (100): AGR2, AGR3, ARHGAP11A, ASF1B, ASPM, ATP5ME, AURKA, AURKB, BIRC5, BUB1, C9orf152, CCNA2, CCNB1, CCNB2, CDC20, CDCA2, CDCA3, CDK1, CDKN3, CENPA, CENPF, CENPK, CENPM, CENPW, CEP55, CKS2, COX6B1, COXFA4L3, DLGAP5, DMBT1, EIF5A, FABP5, FOXM1, GAPDH, GDF15, GPX2, GSTP1, GTSE1, HMGB2, HMMR, IFI27, IQGAP3, JPT1, KIF4A, KPNA2, KRT18, KRT19, KRT8, LEFTY1, LGALS4, LYZ, MAD2L1, MKI67, MT1E, MT1G, MYBL2, NEK2, NUSAP1, OLFM4, PBK, PCLAF, PHGR1, PIGR, PLK1, POC1A, POLR2L, PPP1R1B, PRC1, PTTG1, RAD51AP1, RPL18A, RPL35, RPL8, RPLP0, RPS2, RRM2, S100A14, S100A6, S100P, SAPCD2, SMIM22, SNORC, SPC25, SPINK1, STARD10, STMN1, TACC3, TFF1, TFF3, TK1, TMEM238, TMSB10, TOP2A, TPX2, TROAP, TUBB4B, TXN, TYMS, UBE2C, ZWINT

Column: mmc1.xlsx-Sup_T3-C5-Unnamed_8
Caption: Supplementary Material
Genes (98): AKR1B10, AKR7A3, ANLN, ARHGEF39, ATP5MC1, BIK, BLVRB, BORA, BUB1B, C19orf33, CCDC34, CDC25C, CDC42EP5, CDCA8, CDX1, CENPE, CENPN, CHCHD10, CHTF18, CLDN18, CLDN3, CPS1, CRACR2B, CXCL3, CYC1, CYSTM1, DDC, DEPDC1, DEPDC1B, DTYMK, ECT2, EIF5AL1, ELF3, ESCO2, FAAH, FCGBP, GALM, GFUS, GMDS, HMGB3, ID1, KIF11, KIF15, KIF20A, KIF23, KIF2C, KNL1, KNSTRN, KRT7, LGALS2, LGALS9, MCM7, MELK, MIF, MLST8, MNX1, MRPL12, MRPL27, MRPS7, MXD3, NCAPH, NDC1, NDC80, NDUFS8, NUDT1, NUDT8, NUF2, OIP5, PIMREG, PKDCC, PPIA, PRDX2, PRSS3, RACGAP1, REG4, RPL13A, SGO1, SHCBP1, SKA1, SNRNP25, SNRPG, SPAG5, SPC24, SPDEF, SPINK4, ST6GALNAC1, TFF2, TIMM13, TMEM106C, TMEM54, TMEM97, TRIP13, TTK, TUBA1B, TUBA1C, UBE2S, UBE2T, UQCR10

Column: mmc1.xlsx-Sup_T3-C6-Supplementary_Table_3_Gene_cluster_identification_for_Figure_2_continued
Caption: Supplementary Material
Genes (99): A2M, AOPEP, APP, ARID5B, BCAM, CALD1, CAV1, CAV2, CAVIN1, CAVIN3, CCN1, CCNI, CD81, CEBPD, CIRBP, CNN3, COL18A1, CTNNAL1, CXCL14, DDX5, DKK3, DNAJA1, DUSP1, EEF1A1, EGR1, EID1, ETS2, FLNA, FOS, FOSB, FSTL1, GJA1, GNAI2, GNG11, HTRA1, IFI16, IFITM2, IFITM3, IGFBP4, IGFBP7, IL6ST, IRF1, ITGB1, ITM2B, JUN, JUNB, JUND, KTN1, NACA, NAP1L1, NFIB, NFIC, NNMT, NUCKS1, PDLIM1, PLK2, PLPP3, PNRC1, PTMS, RAB13, RCN1, RPL10, RPL13, RPL15, RPL24, RPL3, RPL5, RPL6, RPL7A, RPL9, RPS16, RPS23, RPS3A, RPS4X, RPS7, RPS8, RPS9, SELENOM, SERPINH1, SLC2A3, SNTB2, SOCS3, SOX4, SPARC, SPARCL1, STOM, TACC1, TCF4, TIMP1, TPM2, TPT1, TSC22D1, TSPAN4, TUBA1A, VAMP5, YBX3, ZFP36, ZFP36L1, ZFP36L2

Column: mmc1.xlsx-Sup_T3-C6-Unnamed_8
Caption: Supplementary Material
Genes (100): ACTN1, ADAMTS1, AHR, ANXA5, ATF3, ATRX, BMPR2, BOC, C12orf57, C1R, CAMLG, CCDC85B, CCL2, CLIC4, COL14A1, COL15A1, COL4A2, COX7A1, CRIM1, CRIP2, CRTAP, CYBRD1, DCN, DDX17, DLC1, DPYSL2, DST, EEF2, EHD2, EIF1, EIF3E, EIF3F, EIF3L, ENG, EVA1B, GEM, H3-3B, HLA-E, HSPA1A, ID3, IFITM1, KLF10, LAMA4, LAMB1, LAMB2, LAMC1, LAPTM4A, LDHB, LEPROT, LGALS1, LHFPL6, MAGED2, MGP, MYL9, NASP, NFIA, NUAK1, PFDN5, PHLDA1, PLPP1, PMP22, PNISR, POSTN, PRNP, QKI, RACK1, RBMS1, RDX, RPL10A, RPL19, RPL22, RPL30, RPS13, RPS15A, RPS27A, RTN4, S100A13, SEPTIN10, SEPTIN7, SERPINE2, SERPING1, SERTAD1, SH3BGRL, SPRY1, STAT3, STING1, SUMO2, TCEAL4, TGFBR2, THY1, TIMP3, TM4SF1, TNRC6B, TNS2, TSHZ2, TUSC1, TXNIP, VIM, WASF2, WWTR1

Column: mmc1.xlsx-Sup_T3-C7-Supplementary_Table_3_Gene_cluster_identification_for_Figure_2_continued
Caption: Supplementary Material
Genes (98): ACSL4, ALOX5, ALOX5AP, ANKRD28, ANXA1, ARHGAP18, ARHGDIB, ARHGEF6, ASAH1, ATP6V1F, BMP2K, BST2, BTK, CAPG, CD37, CD44, CD52, CD63, CD69, CD84, CD9, CKLF, CLU, CPA3, DUSP6, EEF1A1, EMP3, FAU, FCER1A, FCER1G, FOSB, FOXP1, FTH1, FTL, FXYD5, GATA2, GCSAML, GLUL, GPX1, H3-3B, HDC, HPGD, HPGDS, IDS, IL33R, ITM2C, KIT, LAPTM4A, LAPTM5, LAT, LAT2, LGALS1, LTC4S, LYL1, MAOB, MYADM, NCF4, NSMCE1, PFDN5, PRKCB, PTGS1, PTMA, RAB32, RAC2, RGS1, RGS10, RGS13, RHEX, RHOBTB3, RPL10, RPL11, RPL14, RPL22, RPL26, RPL30, RPL32, RPL34, RPL5, RPL6, RPS23, RPS25, RPS27A, RPS4X, S100A4, SAMSN1, SARAF, SLC18A2, SLC45A3, SRGN, TIMP1, TIMP3, TPSAB1, TSC22D3, TUBA1A, TYROBP, VIM, VWA5A, ZEB2

Column: mmc1.xlsx-Sup_T3-C7-Unnamed_8
Caption: Supplementary Material
Genes (97): ADGRE2, AHR, ARL6IP5, ARMH1, ATP6V0A2, BEX4, BTG1, C1orf162, CALB2, CATSPER1, CAVIN2, CCNI, CD22, CD83, CELF2, CIRBP, CLNK, CNRIP1, CSF2RB, CST3, CTSD, CTSW, CTTNBP2, DUSP10, ELF1, GAPT, GMFG, GMPR, GNPTAB, GPR65, GPX4, GRAP2, HSD17B12, IFITM2, JUN, KLF6, KLRG1, KRT1, LAX1, LCP1, LIF, LMO4, LPCAT2, MAML1, MATK, MITF, MS4A2, MSRA, MT-ND2, NAP1L1, NFKBIA, NFKBIZ, NR4A2, NUDT14, OAZ2, OSBPL8, PLIN2, PPP1R15A, PROCR, PTPN6, PTPN7, RASGEF1B, REL, RENBP, RGS2, RHOG, RHOH, RNF130, RPL12, RPL19, RPL23, RPL24, RPL35A, RPL36AL, RPL39, RPL9, RPS24, RPS3A, RPS7, SDCBP, SEC11A, SELENOK, SKAP1, SLC2A3, STK17B, STK4, SVOPL, SWAP70, TDRD3, TESPA1, TMEM273, TMSB4X, TNFAIP3, TNFAIP8, TNFSF10, TNFSF12, UBB

Column: mmc1.xlsx-Sup_T3-C8-Supplementary_Table_3_Gene_cluster_identification_for_Figure_2_continued
Caption: Supplementary Material
Genes (98): A1BG, ANKRD28, B2M, BST2, BTG2, CCPG1, CD27, CD74, CD79A, CITED2, CNPY2, CRELD2, CUTA, CYBA, DDOST, DERL3, DNAJB11, DNAJB9, EAF2, EEF1D, EIF1, EMP3, ERLEC1, EVI2B, FCRL5, FKBP11, FKBP2, FOSB, FTL, GLCCI1, GLRX, GNG7, GYPC, HERPUD1, HLA-B, HLA-C, HSP90B1, ICAM2, ICAM3, IER2, IFNAR2, IGLL5, IL2RG, ISCU, ISG20, ITM2C, JCHAIN, JSRP1, JUN, KRTCAP2, LGALS1, LY96, MANF, MEF2C, MEI1, MYDGF, MZB1, PABPC4, PDIA4, PDIA6, PDK1, PIM2, PLPP5, POU2AF1, PPIB, PRDX4, PTPRCAP, RABAC1, SDF2L1, SEC11C, SEC61B, SEC62, SEL1L, SELENOK, SELENOM, SELENOS, SERP1, SLAMF7, SPAG4, SPCS1, SPCS2, SPCS3, SRGN, SSR3, SSR4, SUB1, TENT5C, TMEM258, TMEM59, TNFRSF17, TRAM1, TSC22D3, TXNDC11, TXNDC15, TXNDC5, UBE2J1, VIM, XBP1

Column: mmc1.xlsx-Sup_T3-C8-Unnamed_8
Caption: Supplementary Material
Genes (95): ALG5, ARSA, ATF4, ATRAID, BIRC3, CCDC167, CCDC69, CCR10, CD79B, CFLAR, CHPF, CHST12, CIRBP, CISD2, CLPTM1L, CPNE5, CREB3L2, CTSH, CYTIP, DERL1, DNAJC1, DNAJC3, DNAJC4, DPP7, ELL2, ERGIC3, FAM3C, FBXW7, FNDC3A, FNDC3B, GAS6, GMFG, GTF3A, HLA-DOB, HM13, HSH2D, HSPA5, IGF1, IRF4, JUNB, KCNN3, LMAN1, LMAN2, LSP1, MANEA, MCL1, NCF4, NENF, NFKBIA, NUCB2, ORAI2, OST4, PNOC, PRDM1, RASGRP3, REEP5, RGCC, RGS1, RNASET2, RPL10, RPL36AL, RPLP1, RPN1, RPN2, RRBP1, SEC14L1, SEC61A1, SEC61G, SEL1L3, SELENOT, SIL1, SLC1A4, SLC38A10, SPATS2, SRM, SRPRA, SRPRB, SSR2, ST6GAL1, SYVN1, TIFA, TMED10, TMED4, TMEM205, TMEM208, TOR3A, TPD52, TPST2, TYMP, UBC, VKORC1, VOPP1, WDR74, ZBP1, ZBTB38

Column: mmc1.xlsx-Sup_T3-C9-Supplementary_Table_3_Gene_cluster_identification_for_Figure_2_continued
Caption: Supplementary Material
Genes (98): ANXA13, ARFGEF3, ARHGEF10, BAZ2B, BTG2, C2CD4B, CADPS, CAMK2N1, CBFA2T2, CDKN1C, CHD6, CHD7, CLDN3, CLDN4, CSNK1E, CST3, DNAJC12, DPYSL2, ELAPOR1, ELF3, EPCAM, FCGRT, FNBP1L, FOXA2, GSE1, GTF2I, H3-3A, H3-3B, HDAC2, HEPACAM2, HES6, HLA-A, ICA1, IL13RA1, INSR, IP6K2, ITGB1, KCTD12, KLHL24, KRT18, KRT8, LRRC26, MAGI1, MARCKS, MARCKSL1, MATR3, MDK, MEX3A, MLXIP, MS4A8, MSI2, MYO6, NEURL1, NICOL1, NPDC1, OCIAD2, PAX4, PBXIP1, PODXL2, PROX1, PTMS, RAB11FIP1, RAB26, RANBP2, RHOBTB3, RPAIN, RPS11, SCG5, SEC11C, SERPINA1, SEZ6L2, SHF, SINHCAF, SLC29A4, SMARCC1, SORBS2, SOX4, SPINK4, SSR4, STARD10, STMN1, TEAD1, TFF3, TLE5, TMEM61, TOX, TOX3, TPD52, TPM1, TRIB1, TSPAN13, TTC3, TUBA1A, USH1C, VPS13A, VWA5B2, WFDC2, ZKSCAN1

Column: mmc1.xlsx-Sup_T3-C9-Unnamed_8
Caption: Supplementary Material
Genes (99): ACLY, AKAP9, APP, ARSD, ASPH, ASRGL1, ATF3, ATRX, AZGP1, BNIP3L, C12orf57, CACNA1A, CASP6, CIRBP, CNN3, DACH1, DBN1, DDX5, DEPP1, DLGAP4, DLL1, DUSP4, DUSP8, EEF2, EMC10, ENPP2, FAM174B, FOXA1, FOXA3, FOXP1, GADD45G, GCC2, GPR160, GPRC5C, HIPK2, HNRNPU, HOXA10, HSP90AA1, INSM1, IRF2BP2, ITGB8, KDM5A, KDM5B, KIDINS220, KLK1, LFNG, LGALS3BP, LGALS4, MATN2, MCF2L, MT-ND1, MT-ND3, MYO1B, NONO, ONECUT2, OTULINL, PAM, PCBD1, PCM1, PHIP, PLCB4, PLEKHB1, PLPP5, PPP1R9A, PROM1, RASSF6, REPIN1, REV3L, RFX3, RIMBP2, ROCK1, RTN4, SEC62, SFPQ, SLC12A2, SLC18A1, SLC38A1, SLC38A11, SMTN, SOX9, SPINT2, SSR2, SYT13, TM4SF4, TMEM176B, TMEM97, TNRC6B, TRAF4, UBXN4, UCP2, USP22, VEZF1, WDR6, WSB1, ZBTB20, ZNF326, ZNF644, ZNF664, ZNF91

Column: mmc1.xlsx-Sup_T3-C10-Supplementary_Table_3_Gene_cluster_identification_for_Figure_2_continued
Caption: Supplementary Material
Genes (98): ACAP1, ACTB, ANKRD12, ARHGDIB, ARL4C, ARL6IP5, ARPC1B, ATP5F1E, B2M, BATF, BTG1, CD2, CD247, CD27, CD37, CD3D, CD3E, CD3G, CD48, CD52, CD53, CD7, CKLF, CORO1A, CREM, CTLA4, CTSC, CYTIP, DDX5, DUSP2, EEF1A1, EEF1D, EIF1, EMP3, ETS1, EVL, FOXP3, FYB1, GMFG, GPR183, GYPC, HCST, HLA-A, HLA-B, HLA-C, ICAM3, ICOS, IL2RA, IL2RB, IL2RG, IL32, JUNB, KLRB1, LAPTM5, LAT, LCK, LSP1, LTB, MAF, MBNL1, PBXIP1, PFN1, PHLDA1, PTPN7, PTPRC, PTPRCAP, RAC2, RAP1A, RGS1, RHOH, RNF213, RORA, RPL10, RPL15, RPL23A, RPL28, RPL30, RPS15A, RPS27, RPS27A, S100A4, SAMSN1, SEPTIN6, SH3BGRL3, SKAP1, SPOCK2, SRGN, STK17B, STK4, TBC1D10C, TIGIT, TMSB4X, TNFAIP3, TNFRSF18, TNFRSF1B, TNFRSF4, TSC22D3, VIM

Column: mmc1.xlsx-Sup_T3-C10-Unnamed_8
Caption: Supplementary Material
Genes (97): APBB1IP, ARHGAP30, ARHGAP9, ARID5B, BIRC3, CACYBP, CALM1, CARD16, CCND2, CCR6, CD28, CD4, CD44, CD6, CD69, CELF2, CMTM3, COMMD7, CORO1B, CST7, CXCR4, CXCR6, DDIT4, DDX24, DOCK8, DOK2, DUSP4, EML4, FAM89B, FAU, FNBP1, FXYD5, FYN, G3BP2, GBP2, GBP5, GNAI2, GNG2, GPSM3, HCLS1, HLA-E, IFITM2, IL10, IL10RA, IL1R1, IL7R, ITGB2, JAK1, LAIR2, LCP1, LIMS1, MSN, MYL12A, N4BP2L2, NPM1, PFDN5, PHTF2, PNRC1, PPP1R18, PRDM1, PTPN22, RASGRP1, RASSF5, RGCC, RGS19, RPL11, RPL13, RPL21, RPL3, RPL32, RPL34, RPL41, RPL5, RPS14, RPS4X, RPS7, RPS9, RPSA, RSRP1, RUNX3, SEPTIN1, SH2D2A, SH3KBP1, SIRPG, SIT1, SLA, SLAMF1, SON, TENT5C, TMSB10, TNFRSF9, TRAF3IP3, TRIR, TTC39C, UBC, UCP2, ZNF331

Column: mmc1.xlsx-Sup_T3-C11-Supplementary_Table_3_Gene_cluster_identification_for_Figure_2_continued
Caption: Supplementary Material
Genes (100): ACTB, AIF1, ANXA5, ARHGDIB, ARPC1B, ARRB2, B2M, C1QA, C1QB, C1QC, C1orf162, CD14, CD36, CD4, CD53, CD68, CD74, CLEC10A, CLEC7A, CORO1A, COTL1, CPVL, CSF1R, CST3, CTSB, CTSH, CTSS, CTSZ, CYBA, CYBB, CYRIB, EMP3, FCER1G, FCGR2A, FCGR2B, FCGRT, FGL2, FPR3, FTH1, FTL, GLIPR1, GMFG, GNAI2, GPR183, GPSM3, GPX1, GRN, HCLS1, HLA-B, HLA-DMA, HLA-DMB, HLA-DPA1, HLA-DPB1, HLA-DQA1, HLA-DQB1, HLA-DRA, HLA-DRB1, IGSF6, ITGB2, JAML, KCTD12, LAPTM5, LCP1, LGALS1, LITAF, LSP1, LST1, LYZ, MNDA, MPEG1, MS4A6A, MS4A7, MYO1F, NCF1, NPC2, OAZ1, PLEK, PLEKHO1, PSAP, PTPRC, RAB31, RGS1, RGS10, RHOG, RNASE6, RNASET2, RNF130, S100A4, SAMHD1, SAT1, SPI1, SRGN, STAB1, TGFBI, TMSB10, TMSB4X, TYMP, TYROBP, UCP2, VIM

Column: mmc1.xlsx-Sup_T3-C11-Unnamed_8
Caption: Supplementary Material
Genes (98): ACP5, ACTR2, ADA2, ADAP2, AHR, ALOX5AP, AP2S1, ARL4C, ARPC3, ARPC5, ATP5F1E, ATP6V0B, AXL, BASP1, C3AR1, C5AR1, CALHM6, CAMK1, CAP1, CASP1, CCDC88A, CD83, CD86, CD93, CEBPD, CFD, CFP, CNPY3, CSF2RA, CTSC, CXCL16, CXCL8, DAB2, DOK2, DPYSL2, DUSP6, EMILIN2, ENTPD1, EVI2B, FGR, FYB1, GLRX, HCK, HCST, HLA-A, HLA-DOA, HLA-DRB5, HNMT, IL10RA, LAIR1, LAT2, LGALS2, LILRB2, LIPA, LY86, LYN, MOB1A, NAIP, NAMPT, NAP1L1, NCF2, NCF4, NINJ1, OGFRL1, PEA15, PFDN5, PFN1, PPT1, PTGS2, PTPRE, PYCARD, QKI, RAB32, RB1, RBPJ, RGS19, RGS2, SGK1, SH2B3, SH3BGRL, SMAP2, THEMIS2, TIMP1, TIPE2, TLN1, TMEM176A, TMEM176B, TNFRSF1B, TNFSF13B, TPP1, TSC22D3, TUBA1A, TUBA1B, VSIG4, WAS, WIPF1, YBX1, ZEB2
